Source: Rummagene, which extracts columns of genes from supplementary tables. Genes are given as human symbols even where the study used another organism, and not in the table's order.

Genes (179): A2ML1, ABCC8, ABCG2, ACSL6, ACTB, AFF3, ALDOB, ANO5, ANO6, ANXA7, ARHGEF1, ARID3C, ARMC9, ARNT2, ARSD, ATM, ATP1A4, ATP2A1, ATP6V0D2, ATXN1, BMPR2, C7, CACNA1B, CACNA1C, CACNA1H, CAMK2B, CCDC88C, CDH23, CFTR, CHCT1, CHKA, CHMP4B, CIT, CLCN7, CNOT3, CNPY3, CNTNAP2, COG6, COL11A1, COL3A1, COPB2, CRTC1, CTNNA2, DAAM2, DCTN3, DHCR7, DIAPH3, DKK1, DMXL2, DNA2, DNAH1, DNAH5, DNAH7, DNAH8, DPCD, DST, DYNC2I1, DYSF, EEA1, EIF4A2, EMILIN1, EML1, ERMARD, EXT2, EYS, FAR1, FGB, FGFR3, FIBP, FUCA1, GAD2, GATB, GLDN, GNRHR, GREB1L, HDC, HERC1, HJV, IBA57, ITPR2, JARID2, JMJD1C, KAT5, KDR, KNG1, KNL1, KPNA7, KRT14, LAMA3, LCT, LGI4, LONP1, LRRC39, MANBA, MAP1B, MAPK8IP3, MARVELD2, MCM2, MED13L, MTHFR, MUC5B, MVP, MYH9, MYO15A, MYO18B, MYO5B, NCAPD3, NDUFB10, NEFL, NHEJ1, NOTCH1, NOTCH3, NR3C2, NR4A2, NSMF, OBSCN, OR7G1, OTOGL, OTULIN, P3H1, PAGR1, PCLO, PCNT, PCSK4, PDE11A, PDE1C, PER3, PKD1L1, PLIN4, POLD1, POLL, POLR1C, POU4F1, PREPL, PROM1, RARS2, RASGRP1, RBL2, RECQL4, REEP6, RP1L1, RSPH1, RYR3, SALL2, SCN1A, SCUBE3, SDHA, SETD1B, SFXN4, SLAMF8, SLC12A6, SPACA6, SPAG4, TACR3, TBX4, TBX6, TELO2, TGM1, TLR2, TMEM63A, TMEM70, TMPRSS11B, TNIK, TNS1, TRAK1, TRIO, TRIP13, TTN, U2AF2, UGT1A1, VCP, VPS35L, VWA8, WFS1, WNT1, YAP1, YIF1B, ZFYVE26, ZNF142
Column: 12920_2025_2248_MOESM1_ESM.xlsx-Sheet1-Unnamed_4

Paper: PMC12574285
